Paper: PMC13768374
Source: Rummagene, which extracts columns of genes from supplementary tables. Genes are given as human symbols even where the study used another organism, and not in the table's order.

Column: v1.xml-Table_2-Pathway
Genes (6): CD226, KLRK1, NCAM1, NCR3, TLR4, TLR7
